Paper: PMC7137346
Gene lists read by software from the paper's tables and supplementary files (Rummagene). Names were converted to human gene symbols, whatever the organism studied; row order is not kept.

Column: 13148_2020_843_MOESM2_ESM.xlsx-ALL_DMRs-UCSC_RefGene_Name
Caption: methodology for finding regions of biological interest in the context of DNA methylation studies [**2**]  Additional file 2. Supplementary file 2
Genes (1796): ABAT, ABCA13, ABCB7, ABCD1, ABHD15, ABL1, ABLIM2, ACAP3, ACBD4, ACOT12, ACOT9, ACOX2, ACOXL, ACSL4, ACTG2, ACVR1, ADAM18, ADAM32, ADAMTS17, ADAMTS19, ADAMTS9, ADAMTSL5, ADCY3, ADCY9, ADCYAP1, ADGRD1, ADGRF5, ADIG, ADIRF, ADNP2, ADPRH, ADPRHL1, AFAP1, AFF2, AGAP2, AGRN, AHRR, AIFM1, AIRE, AKT1, ALAS1, ALDH1A2, ALDH1A3, ALDH3A1, ALDH7A1, ALOX15B, ALOX5AP, ALPK2, ALPK3, ALX4, AMER1, AMER2, AMIGO1, AMMECR1, AMPD2, AMPD3, AMZ1, ANGPT1, ANGPT2, ANGPTL2, ANK1, ANK2, ANK3, ANKRD6, ANO1, ANO9, ANXA2R, ANXA4, AOC1, AP1S2, APBB2, APCDD1, APEX2, APLN, APLP1, APLP2, APOBEC2, APOO, APOOL, APRT, AQP1, AQP2, AR, ARAF, ARAP1, ARC, ARHGAP22, ARHGAP27, ARHGAP36, ARHGAP45, ARHGAP6, ARHGDIB, ARHGEF18, ARHGEF6, ARHGEF9, ARL15, ARL4A, ARL5C, ARMC2, ARMC3, ARMCX1, ARMCX2, ARMCX3, ARMCX5, ARMCX5-GPRASP2, ARMCX6, ARPP21, ARR3, ART4, ARX, ASAP1, ASAP3, ASB4, ASCL4, ASS1, ATG4A, ATOH1, ATP11A, ATP6AP1, ATP6AP2, ATP6V0A2, ATP7A, ATRX, ATXN7, AURKC, AUTS2, AVEN, AVP, AXDND1, B3GALNT1, B3GALT4, B3GNT5, B4GALNT1, B4GALT1, B9D1, BAALC, BAIAP2, BAIAP2L2, BAK1, BCAP31, BCAS2, BCAT1, BCL11B, BCL2, BCL6, BCL7C, BCOR, BEND6, BEX2, BEX3, BEX4, BEX5, BGLAP, BGN, BHLHA9, BHLHE22, BHMT2, BLID, BLK, BMERB1, BMF, BMP7, BNC2, BRCA2, BRCC3, BRD4, BRDT, BRF1, BRI3, BRICD5, BRSK2, BRWD3, BTBD10, BTBD19, BTBD6, BTK, C19orf73, C1GALT1C1, C1QL2, C1QL3, C1QTNF1, C1QTNF12, C1QTNF3, C1orf198, C1orf210, C2, C2CD4D, C5orf58, C6orf47, C8orf34, CA10, CABP2, CABYR, CACNA1C, CACNA1D, CACNA2D2, CACNB1, CACNB2, CAMSAP1, CANX, CAPG, CAPS2, CARD14, CASK, CASP4, CASZ1, CBARP, CBFA2T3, CBLC, CCAR1, CCDC160, CCDC177, CCDC185, CCDC22, CCDC3, CCDC50, CCDC60, CCDC80, CCDC85B, CCDC85C, CCKAR, CCKBR, CCL16, CCL5, CCN5, CCNF, CCNQ, CD24, CD34, CD40, CD63, CD70, CD99L2, CDC27, CDC42BPA, CDC50B, CDH23, CDH4, CDH5, CDHR3, CDKAL1, CDKL1, CDKL2, CDKL5, CDON, CDPF1, CDS1, CDX4, CDYL, CECR2, CELF4, CELSR1, CENPI, CENPT, CERK, CERKL, CERS6, CETN2, CFAP107, CFAP251, CFAP47, CFAP90, CFB, CFD, CHCHD2, CHCT1, CHD1L, CHIC1, CHID1, CHKB, CHLSN, CHPT1, CHRD, CHRDL1, CHRM5, CHRNA9, CHRNB4, CHST11, CHST14, CHST7, CIAO3, CIDEB, CIMIP6, CITED1, CKLF-CMTM1, CLCN5, CLDN11, CLDN14, CLDN4, CLEC3B, CLEC4G, CLIC3, CLIC6, CLIP4, CLMP, CLNK, CMC4, CMKLR1, CMTM1, CMTM2, CMTM5, CNIH1, CNKSR2, CNR1, CNTN4, COBL, COG8, COL11A2, COL15A1, COL4A1, COL4A2, COL4A5, COL4A6, COL8A2, COPS9, CORO1B, CORO6, COX14, COX6B1, COX7A1, COX7B, COX8C, CPE, CPEB1, CPPED1, CPT1B, CRACR2A, CRB3, CRELD1, CRHBP, CRYGN, CRYZ, CS, CSGALNACT1, CSNK2B, CSPG4, CST11, CSTF2, CTBP1, CTBP2, CTF1, CTHRC1, CTNNA1, CTNND2, CTSF, CTSK, CTTNBP2, CUL4B, CUL5, CUX1, CX3CR1, CXCL12, CXCL16, CXorf38, CXorf58, CYB561, CYB561D2, CYB5D1, CYFIP1, CYLD, CYP1B1, CYP27A1, CYP27C1, CYP2E1, CYP4X1, CYREN, CYTH4, DACH2, DAO, DAPK1, DAXX, DBX2, DCAF10, DCAF12L2, DDAH2, DDC, DDIT3, DDX53, DDX55, DEDD2, DEF6, DENND1B, DGCR6, DGKD, DGKH, DGKK, DGKZ, DHX15, DHX16, DIAPH2, DIO2, DIO3, DIP2C, DKC1, DLEC1, DLG2, DLG3, DLGAP2, DLX1, DLX3, DLX5, DLX6, DMD, DMGDH, DMRT1, DMRTA2, DNAAF6, DNAH10, DNAH3, DNAH8, DNAI2, DNAJA1, DNAJB13, DNAJC2, DNASE1L1, DNASE1L3, DNHD1, DNM1L, DNPH1, DOCK2, DOK1, DOK3, DOK7, DPP4, DPP6, DST, DSTN, DTNA, DTX1, DTX3, DUSP22, DUSP3, DUSP9, DUXA, DYNC1H1, DYNLRB1, DYNLT3, EAF1, EBF2, EBF3, ECE1, ECHDC3, EDA, EDNRA, EFNB1, EFNB2, EGFLAM, EHD3, EHMT2, EIF2D, EIF4E2, EIF4E3, EIF4EBP2, ELAVL4, ELF4, ELFN1, ELK1, ELOA2, EMD, EMILIN2, EML6, EMX1, EMX2, EN1, ENKUR, ENO1, ENOX2, ENTR1, EOLA2, EPB41L2, EPCAM, EPHA2, ERBB4, ERCC6L, ERICH1, ERN1, ESR1, ESRRA, ESS2, ESX1, ESYT1, ETS2, EVX1, EXOC3L2, EXOSC1, EXOSC9, EXPH5, EYA1, EYA4, EZHIP, F2R, FAAP20, FABP1, FABP5, FADS3, FAM107A, FAM120C, FAM156A, FAM174C, FAM180B, FAM199X, FAM20A, FAM222B, FAM3A, FAM50A, FAM53B, FAM78A, FANCA, FANCB, FASTKD4, FAT1, FAT4, FBLN2, FBXL8, FCGRT, FEZF1, FGD1, FGD5, FGF13, FGF19, FGF20, FGFR2, FGFR3, FHAD1, FHL1, FHL2, FHOD1, FIBP, FITM1, FLNA, FLOT1, FLVCR2, FMN1, FMNL1, FMO1, FMOD, FMR1, FN3KRP, FOXB2, FOXF1, FOXK1, FOXL1, FOXM1, FOXO4, FOXP1, FOXP4, FRAS1, FRMD1, FRMPD4, FTMT, FTSJ1, FUCA1, FUNDC1, FUNDC2, FXYD1, FXYD7, FZD2, G6PD, GAB3, GABRA5, GABRE, GABRG3, GABRQ, GADD45A, GADD45G, GAL3ST2, GALNT15, GALNT9, GAREM2, GAS2L3, GAS7, GATA2, GATA3, GATM, GBGT1, GBP4, GCSH, GDF6, GDI1, GDNF, GEMIN4, GET4, GFM1, GGT1, GIMAP8, GJB6, GK, GK2, GLA, GLI3, GLIPR1L2, GLRB, GLTPD2, GMCL1, GNA12, GNAO1, GNL3L, GPATCH4, GPC1, GPC3, GPD1, GPKOW, GPR101, GPR108, GPR146, GPR17, GPR27, GPR37L1, GPR68, GPR75, GPRASP1, GPRASP2, GPRASP3, GPRC5A, GPX3, GPX5, GRB14, GRB2, GRB7, GREB1, GREM2, GRHL2, GRIA1, GRIA2, GRIA3, GRIK2, GRIN2B, GRIN3A, GRIPAP1, GRK5, GRM1, GRM2, GRM7, GSN, GSTO2, GSX2, GTF2H1, GTF3C1, GXYLT1, H2AC1, H2AC7, H2AC8, H2AJ, H2BC1, H3C4, HAL, HAND2, HAUS7, HCCS, HCFC1, HDAC1, HDAC11, HDAC4, HDAC8, HDGFL2, HDLBP, HDX, HECW1, HEY2, HGF, HGFAC, HIF3A, HLA-A, HLA-C, HLA-DPA1, HLA-DPB1, HLA-DQB1, HLA-G, HMCES, HMGA1, HMGA2, HMGB3, HMGCLL1, HMGN5, HMOX2, HNRNPH2, HOATZ, HOMER1, HOXA10, HOXA2, HOXA3, HOXA5, HOXA6, HOXA9, HOXB3, HOXB4, HOXB5, HOXB6, HOXB8, HOXC10, HOXC11, HOXC4, HOXD10, HOXD11, HOXD13, HOXD8, HPN, HPRT1, HPS4, HPS5, HPSE, HRH1, HS3ST1, HSD17B10, HSD3B7, HSF1, HSF4, HSF5, HSPB8, HTATSF1, HTR1D, HTR2A, HUWE1, HYLS1, ICMT, IDH3G, IDS, IFFO1, IFITM1, IFNL4, IFT140, IGBP1, IGF2, IGFALS, IGSF1, IGSF11, IGSF23, IGSF9, IHO1, IKBKE, IKBKG, IKZF1, IKZF4, IL10RA, IL13RA1, IL15RA, IL1RAPL2, IL20, IL34, IL5RA, INPP5A, INPP5E, INPPL1, INS-IGF2, INSL6, INSYN2B, INTS6L, IQCE, IQSEC1, IRF5, IRF7, IRF8, IRS1, IRS4, IRX2, IRX3, ISLR2, ITGB2, ITM2A, ITPKB, ITPRIP, JADE2, JAKMIP3, JPH4, KAT5, KATNAL2, KAZN, KCNAB2, KCNAB3, KCNC4, KCND1, KCND3, KCNE4, KCNIP1, KCNIP2, KCNK12, KCNK16, KCNK17, KCNK3, KCNMB1, KCNQ1, KCTD1, KCTD2, KDELR1, KDM5C, KDM6A, KIF19, KIF4A, KL, KLF14, KLF8, KLHDC7A, KLHL1, KLHL13, KLHL29, KLHL34, KLHL35, KLHL42, KMT5B, KNDC1, KPNA5, KRABD1, KRABD4, KREMEN1, KREMEN2, KRT72, KRTAP12-3, KRTAP2-3, KRTAP22-1, KRTAP24-1, KRTAP6-2, KRTCAP3, LAGE3, LAIR1, LARGE2, LAS1L, LAYN, LCAT, LCLAT1, LCN1, LCP2, LDAF1, LDLRAD4, LDOC1, LETM1, LGTN, LHCGR, LHX1, LHX8, LHX9, LIAT1, LIMCH1, LIMK1, LIMS2, LINGO3, LIPE, LMF1, LMO3, LMOD1, LMX1A, LNX1, LOC728392, LONRF3, LOXL1, LOXL3, LPCAT2, LPL, LRAT, LRFN4, LRIT1, LRRC23, LRRC3B, LRRC47, LRRC52, LRRC74B, LRRC8C, LRRFIP1, LRRN1, LRRTM2, LSM2, LSM5, LSP1, LTB4R, LTB4R2, LTBP4, LTBR, LTC4S, LUZP4, LVRN, LXN, LY6G5B, LY6G6C, LY6K, LYPD5, LYPD6, LYRM2, LYRM7, LYSMD4, LYST, MAD1L1, MAEA, MAGEB2, MAGED1, MAGED2, MAGEE1, MAGEH1, MAGT1, MAML2, MAML3, MAMLD1, MAN1C1, MAN2B1, MAOA, MAP1LC3A, MAP1LC3B2, MAP3K13, MAP3K14, MAP3K15, MAP3K6, MAP7D2, MAP7D3, MAPRE3, MARVELD2, MAS1L, MAST1, MBD6, MBNL2, MBNL3, MBP, MBTPS2, MCC, MCF2, MCF2L, MCF2L2, MCM2, MCM7, MCPH1, MCTS1, MCUB, MDGA2, MECP2, MED12, MED24, MEGF6, MEIS1, MET, METRNL, METTL21C, METTL6, MEX3A, MFAP5, MGAT1, MGMT, MICALL1, MID1, MID1IP1, MID2, MISP, MKNK2, MKRN3, MLC1, MLN, MMP28, MOB2, MOBP, MOCS1, MORC1, MORC4, MORF4L2, MORN1, MOSPD1, MOSPD2, MPG, MPP1, MROH6, MRPL20, MRPL22, MRPL28, MRTFA, MRTFB, MS4A13, MSANTD1, MSANTD4, MSC, MSL3, MSN, MSX1, MTA3, MTCP1, MTF2, MTHFD1, MTHFS, MTM1, MTMR1, MTMR7, MTMR8, MTX1, MUC4, MUCL3, MXI1, MXRA8, MYADM, MYBL2, MYO1C, MZT2A, NAA10, NAA11, NAA38, NAAA, NADSYN1, NAGS, NALF2, NAP1L2, NBPF10, NBPF20, NBPF3, NBPF9, NCALD, NCAM1, NCOR2, NDE1, NDRG1, NDRG2, NDUFA1, NDUFB11, NDUFS6, NEFL, NEFM, NELFA, NELFB, NELFE, NEURL4, NFATC2, NFKBIA, NGEF, NHS, NHSL2, NHSL3, NINJ2, NIPAL4, NKAP, NKD2, NKRF, NKX3-2, NLGN3, NLRP3, NMI, NMRAL1, NOC4L, NODAL, NOL4L, NOS1, NOSTRIN, NOTCH4, NOX5, NPAP1, NPAS3, NPPA, NPRL2, NPTN, NR0B1, NR2E1, NR2F2, NR2F6, NR4A2, NRBP1, NRG2, NRGN, NRK, NRN1, NRP2, NSDHL, NSMF, NSUN4, NUDT10, NUP210, NUP62CL, NXN, NXPE2, NXPH4, NXT2, ODC1, OGT, OLFML1, ONECUT1, OPCML, OPHN1, OR10C1, OR11A1, OR14J1, OR2B11, OR2H1, OR2L13, OSBPL1A, OTOP3, OTUD5, OTX1, PABIR2, PABIR3, PABPC4L, PACSIN1, PADI1, PAK1, PAK3, PAK6, PALMD, PAPSS2, PAQR5, PARVB, PARVG, PATJ, PAX1, PAX3, PAX6, PAX8, PAX9, PBDC1, PBX1, PC, PCBP1, PCDH19, PCDHA1, PCDHB11, PCDHB12, PCDHB6, PCDHB7, PCDHGA1, PCDHGA10, PCDHGA11, PCDHGA12, PCDHGA2, PCDHGA3, PCDHGA4, PCDHGA5, PCDHGA6, PCDHGA7, PCDHGA8, PCDHGA9, PCDHGB1, PCDHGB2, PCDHGB3, PCDHGB4, PCDHGB5, PCDHGB6, PCDHGB7, PCDHGC3, PCDHGC4, PCED1B, PCLAF, PCP2, PCSK1N, PCYT1B, PDE3A, PDE4D, PDE4DIP, PDGFRL, PDHA1, PDHA2, PDK3, PDLIM4, PDLIM7, PDXK, PDYN, PDZD11, PDZD4, PDZK1, PDZRN4, PEMT, PEX14, PF4, PFKFB3, PFN3, PGK1, PGLYRP2, PGLYRP3, PGR, PGRMC1, PHF19, PHF23, PHF6, PHF8, PHKA1, PHKA2, PHYHIP, PICALM, PIGA, PIM2, PIN4, PIRT, PITX1, PITX2, PIWIL2, PKIB, PKP3, PLA2G3, PLAAT1, PLAGL1, PLAU, PLB1, PLCXD2, PLD3, PLD5, PLEC, PLEKHA6, PLEKHG4, PLK3, PLP2, PLPP4, PLVAP, PLXNB1, PM20D1, PMFBP1, PMPCA, PNCK, PNMA2, PNMA8A, PNMA8B, PNPO, PODN, POGZ, POLA1, POLR2K, POMC, POMGNT1, POMP, PON1, PON3, POR, PORCN, POU3F4, PPARG, PPARGC1B, PPFIA3, PPL, PPP1R17, PPP1R18, PPP1R2C, PPP1R3F, PPP2CB, PPP2R2B, PPP2R2C, PPT2, PQBP1, PRAF2, PRDM13, PRDM16, PRDM2, PRDM6, PRDM8, PRDX4, PRICKLE3, PRKAG3, PRKCH, PRM3, PROCR, PROSER2, PRPF39, PRPS1, PRPS2, PRR23E, PRRG1, PRRG3, PRSS21, PRSS22, PRSS50, PSMB10, PSMB5, PSMD10, PSMD5, PSORS1C1, PSORS1C2, PTCH1, PTCHD1, PTGDR, PTGDR2, PTGER4, PTK6, PTP4A3, PTPRH, PTPRN2, PTTG1IP, PUSL1, PWWP2B, PXDNL, PYGM, PYGO1, PYY, R3HCC1L, RAB11FIP1, RAB19, RAB27A, RAB38, RAB39B, RAB41, RAB7A, RAD21L1, RAD51AP2, RADX, RALGPS1, RALYL, RANBP6, RAP1GAP, RAP2C, RAPGEF4, RAPGEFL1, RARA, RASA3, RASD2, RASGRP1, RASSF5, RASSF9, RBBP7, RBM10, RBM20, RBM24, RBM3, RBM41, RBMX, RBMX2, RBMXL2, RBP1, RCAN2, RCN2, REC114, REC8, RENBP, REPIN1, REPS2, RER1, RERG, RESP18, RFPL4B, RGL3, RGMA, RGN, RGS4, RGS7BP, RHBDD1, RHNO1, RHOT2, RIMBP2, RIMS2, RIN2, RIOK3, RIOX2, RLIM, RNF113A, RNF128, RNF13, RNF187, RNF19A, RNF212, RNF25, RNF32, RNF39, ROBO2, RP2, RPGR, RPH3AL, RPL10, RPL26, RPL29, RPL36A, RPL36A-HNRNPH2, RPL39, RPS6KA3, RPS6KA6, RPTOR, RRAGB, RRM2, RTEL1, RTKN, RTL5, RTL8A, RTL8B, RTL8C, RTP5, RUFY4, RUNX2, RUNX3, RXRA, S100A16, S100A4, S100A9, S100P, S1PR2, SACS, SALL1, SAMD11, SAT1, SATB2, SCML1, SCML2, SCML4, SCN1B, SCNN1A, SCUBE1, SDCCAG8, SDHAF3, SDK1, SDR42E1, SEC14L5, SECTM1, SEL1L3, SELENOK, SEMA3B, SEMA3F, SEMA3G, SEMA4B, SEMA5A, SEMA5B, SEPTIN6, SEPTIN9, SERPINA10, SERPINA4, SERPINA5, SERPINF1, SERTM1, SESN3, SETD1A, SETD1B, SF3B6, SFT2D2, SFXN5, SGK1, SGK2, SH3BGRL, SH3BP1, SH3RF3, SHISA3, SHOX2, SHROOM3, SHROOM4, SIGIRR, SIM1, SIM2, SKAP2, SKI, SKIC2, SKP1, SLA, SLAIN1, SLC10A3, SLC12A4, SLC12A8, SLC15A4, SLC16A14, SLC16A2, SLC16A8, SLC17A5, SLC17A7, SLC1A5, SLC1A7, SLC22A11, SLC22A2, SLC22A4, SLC24A3, SLC25A14, SLC25A43, SLC25A48, SLC25A5, SLC25A53, SLC26A8, SLC29A1, SLC2A1, SLC2A14, SLC30A1, SLC34A2, SLC35A2, SLC36A3, SLC38A10, SLC39A13, SLC39A2, SLC3A2, SLC43A3, SLC45A1, SLC46A1, SLC49A3, SLC6A18, SLC6A19, SLC7A3, SLC8A2, SLC9A6, SLC9A7, SLCO2B1, SLFN12, SLITRK2, SLITRK4, SLPI, SLURP1, SMARCA1, SMOC1, SMOC2, SMS, SNAPC4, SNX12, SNX18, SNX33, SOCS1, SORL1, SOWAHD, SOX3, SOX5, SOX7, SP100, SP5, SP9, SPACA5, SPAG9, SPART, SPATA32, SPATA9, SPATC1L, SPECC1L, SPEG, SPESP1, SPIN3, SPIN4, SPINK13, SPINK7, SPMAP2, SPOCK2, SPON2, SPPL2C, SPRED2, SPRY3, SPTBN1, SPTBN5, SPX, SQSTM1, SRPK3, SRPX, SRRM3, SRSF12, SRSF5, SSC4D, SSH1, SSR4, ST14, ST20-MTHFS, STAG2, STARD13, STARD8, STAT5A, STAU2, STEEP1, STING1, STK24, STK26, STK36, STON1-GTF2A1L, STRA6, STX16, STX1B, STXBP5L, SUSD2, SUSD4, SUV39H1, SVIL, SWAP70, SYN1, SYNE1, SYNGR1, SYP, SYT5, SYTL3, SYTL4, TAB3, TACC2, TACR3, TAF1, TAF4, TAF5, TAF9B, TAGAP, TAGLN, TAMALIN, TAPBP, TBC1D1, TBC1D16, TBC1D2, TBC1D25, TBC1D30, TBC1D8B, TBCD, TBL1X, TBX15, TBX2, TBX4, TBX5, TBXT, TC2N, TCEAL1, TCEAL3, TCEAL8, TCERG1L, TCF21, TCF4, TCF7, TCF7L2, TCFL5, TESPA1, TEX11, TEX12, TEX29, TEX55, TFAP2E, TFE3, TG, TGFB1I1, TGIF1, THAP11, THBD, THBS3, THNSL2, THOC2, THOC7, THRB, THSD4, TIGD1, TIMM17B, TIMM8A, TJAP1, TJP3, TLE2, TLE6, TM4SF1, TM9SF3, TM9SF4, TMEM108, TMEM119, TMEM132C, TMEM140, TMEM151B, TMEM164, TMEM181, TMEM185A, TMEM187, TMEM201, TMEM204, TMEM229A, TMEM229B, TMEM233, TMEM253, TMEM255A, TMEM263, TMEM47, TMEM51, TMLHE, TMPRSS3, TMPRSS5, TMSB15A, TMSB15B, TNFAIP2, TNFSF4, TNNT3, TNS3, TNXB, TOMM40L, TOX3, TP53AIP1, TP53I11, TP63, TP73, TPM2, TPRN, TRAF3IP2, TRAK1, TRAPPC2B, TRH, TRIM10, TRIM15, TRIM2, TRIM26, TRIM31, TRIM34, TRIM39, TRIM6-TRIM34, TRIM7, TRIM71, TRIP10, TRMT2B, TRPV3, TSC22D3, TSPAN6, TSPAN7, TSPEAR, TSPYL2, TSR2, TSSC4, TSSK1B, TSSK2, TSTD1, TTLL10, TTYH2, TUBA3C, TUFT1, TWF2, TWIST1, TXK, TXNRD1, TYW3, UBALD1, UBE2A, UBL4A, UBQLN2, UBXN4, UCHL1, ULBP3, ULK2, UNC45A, UNC79, UPB1, UPF3B, UPRT, USP38, USP51, USP6, UTP14A, UTRN, UTS2B, UTS2R, UXT, VAMP5, VARS1, VARS2, VAX1, VAX2, VBP1, VCF2, VEPH1, VMA21, VMO1, VMP1, VOPP1, VPS13A, VSIG2, VTCN1, VWA3B, VWA5B1, VWA7, WDFY4, WDR13, WDR44, WDR45, WDR46, WDR86, WDR90, WFDC10B, WFDC13, WIPF3, WNT10B, WNT5A, WSCD1, WT1, XAF1, XBP1, XIAP, XKRX, XRCC3, YIPF6, YPEL3, YWHAG, ZBTB16, ZBTB42, ZBTB47, ZC3H12D, ZC4H2, ZCCHC12, ZDHHC15, ZDHHC16, ZDHHC7, ZDHHC9, ZEB1, ZFHX3, ZFP37, ZFP92, ZFPM1, ZFYVE28, ZIC1, ZIC3, ZKSCAN1, ZMAT1, ZMYM3, ZMYND8, ZNF182, ZNF202, ZNF219, ZNF229, ZNF232, ZNF251, ZNF275, ZNF280C, ZNF322, ZNF385A, ZNF385D, ZNF41, ZNF449, ZNF492, ZNF547, ZNF577, ZNF606, ZNF611, ZNF623, ZNF667, ZNF674, ZNF709, ZNF711, ZNF75D, ZNF772, ZNF81, ZNF843, ZNF883, ZP3, ZRSR2, ZXDB

Column: 13148_2020_843_MOESM2_ESM.xlsx-DMRs_L3plus-UCSC_RefGene_Name
Caption: methodology for finding regions of biological interest in the context of DNA methylation studies [**2**]  Additional file 2. Supplementary file 2
Genes (1544): ABAT, ABCA13, ABCB7, ABCD1, ABHD15, ABL1, ABLIM2, ACAP3, ACBD4, ACOT9, ACOX2, ACSL4, ACTG2, ADAM18, ADAM32, ADAMTS17, ADAMTS19, ADAMTS9, ADAMTSL5, ADCY3, ADCY9, ADCYAP1, ADGRD1, ADGRF5, ADIG, ADIRF, ADNP2, ADPRHL1, AFAP1, AFF2, AGAP2, AHRR, AIFM1, AIRE, AKT1, ALDH1A2, ALDH1A3, ALDH3A1, ALPK2, ALPK3, ALX4, AMER1, AMER2, AMIGO1, AMMECR1, AMPD2, AMZ1, ANGPT1, ANGPT2, ANK1, ANK2, ANK3, ANKRD6, ANO1, ANO9, ANXA2R, AOC1, APBB2, APCDD1, APEX2, APLN, APLP2, APOBEC2, APOO, APOOL, APRT, AQP1, AQP2, AR, ARAF, ARAP1, ARC, ARHGAP27, ARHGAP36, ARHGAP6, ARHGDIB, ARHGEF18, ARHGEF6, ARHGEF9, ARL15, ARL4A, ARL5C, ARMC2, ARMCX1, ARMCX2, ARMCX3, ARMCX5, ARMCX5-GPRASP2, ARMCX6, ARPP21, ARR3, ART4, ARX, ASB4, ASCL4, ASS1, ATG4A, ATOH1, ATP11A, ATP6AP1, ATP6AP2, ATP6V0A2, ATP7A, ATRX, AURKC, AXDND1, B3GALNT1, B3GALT4, B3GNT5, B4GALNT1, B9D1, BAALC, BAIAP2, BAIAP2L2, BCAP31, BCAS2, BCAT1, BCL2, BCL6, BCL7C, BCOR, BEND6, BEX2, BEX3, BEX4, BEX5, BGLAP, BGN, BHLHA9, BHLHE22, BHMT2, BLID, BLK, BMERB1, BMP7, BRCA2, BRCC3, BRD4, BRDT, BRF1, BRI3, BRICD5, BRWD3, BTBD10, BTBD19, BTBD6, BTK, C19orf73, C1GALT1C1, C1QL2, C1QL3, C1QTNF1, C1QTNF12, C1QTNF3, C1orf198, C1orf210, C2, C2CD4D, C5orf58, C6orf47, C8orf34, CA10, CABP2, CABYR, CACNA1C, CACNA1D, CACNA2D2, CACNB2, CANX, CAPG, CAPS2, CARD14, CASK, CASP4, CBFA2T3, CBLC, CCAR1, CCDC160, CCDC177, CCDC185, CCDC22, CCDC50, CCDC60, CCDC80, CCDC85C, CCKAR, CCL16, CCL5, CCN5, CCNQ, CD24, CD34, CD40, CD63, CD99L2, CDC27, CDC50B, CDH23, CDH4, CDH5, CDHR3, CDKAL1, CDKL1, CDKL2, CDKL5, CDS1, CDX4, CDYL, CECR2, CELF4, CENPI, CENPT, CERK, CERS6, CETN2, CFAP107, CFAP251, CFAP47, CFAP90, CFB, CHCT1, CHD1L, CHIC1, CHID1, CHKB, CHLSN, CHRD, CHRDL1, CHRNB4, CHST11, CHST14, CHST7, CIDEB, CIMIP6, CITED1, CKLF-CMTM1, CLCN5, CLDN11, CLDN14, CLDN4, CLEC3B, CLEC4G, CLIC3, CLIC6, CLIP4, CLMP, CLNK, CMC4, CMKLR1, CMTM1, CMTM2, CMTM5, CNIH1, CNKSR2, CNR1, COBL, COG8, COL11A2, COL15A1, COL4A1, COL4A2, COL4A5, COL4A6, COL8A2, COPS9, CORO1B, CORO6, COX14, COX7A1, COX7B, CPE, CPEB1, CPPED1, CPT1B, CRB3, CRHBP, CRYGN, CRYZ, CSGALNACT1, CSNK2B, CSPG4, CSTF2, CTBP1, CTBP2, CTF1, CTHRC1, CTNNA1, CTNND2, CTSF, CTSK, CUL4B, CUL5, CUX1, CXCL12, CXorf38, CXorf58, CYB561, CYB561D2, CYB5D1, CYFIP1, CYP1B1, CYP27A1, CYP2E1, CYP4X1, CYREN, CYTH4, DACH2, DAO, DAPK1, DAXX, DBX2, DCAF12L2, DDAH2, DDC, DDIT3, DDX53, DDX55, DEDD2, DEF6, DENND1B, DGKH, DGKK, DGKZ, DHX16, DIAPH2, DIO2, DIO3, DIP2C, DKC1, DLEC1, DLG2, DLG3, DLGAP2, DLX1, DLX3, DLX5, DLX6, DMD, DMGDH, DMRT1, DMRTA2, DNAAF6, DNAH10, DNAH3, DNAH8, DNAJA1, DNAJB13, DNAJC2, DNASE1L1, DNASE1L3, DNHD1, DNM1L, DNPH1, DOK1, DOK3, DOK7, DPP4, DPP6, DST, DSTN, DTNA, DTX1, DTX3, DUSP22, DUSP9, DUXA, DYNC1H1, DYNLRB1, DYNLT3, EAF1, EBF2, EBF3, ECE1, ECHDC3, EDA, EDNRA, EFNB1, EGFLAM, EHD3, EHMT2, EIF2D, EIF4E2, EIF4E3, ELF4, ELFN1, ELK1, ELOA2, EMD, EMILIN2, EML6, EMX1, EMX2, EN1, ENKUR, ENO1, ENOX2, ENTR1, EOLA2, EPB41L2, EPCAM, EPHA2, ERBB4, ERCC6L, ERICH1, ESR1, ESS2, ESX1, ESYT1, ETS2, EVX1, EXOC3L2, EXOSC9, EXPH5, EYA1, EYA4, F2R, FAAP20, FABP1, FABP5, FAM107A, FAM120C, FAM156A, FAM174C, FAM180B, FAM199X, FAM3A, FAM50A, FAM53B, FAM78A, FANCA, FANCB, FASTKD4, FAT1, FAT4, FBLN2, FBXL8, FCGRT, FEZF1, FGD1, FGD5, FGF13, FGF19, FGF20, FGFR2, FGFR3, FHAD1, FHL1, FHL2, FITM1, FLNA, FLOT1, FLVCR2, FMN1, FMNL1, FMO1, FMOD, FMR1, FN3KRP, FOXB2, FOXF1, FOXK1, FOXL1, FOXO4, FOXP1, FOXP4, FRAS1, FRMD1, FRMPD4, FTMT, FTSJ1, FUCA1, FUNDC1, FUNDC2, FXYD1, FXYD7, FZD2, G6PD, GAB3, GABRA5, GABRE, GABRG3, GABRQ, GADD45A, GADD45G, GAL3ST2, GALNT15, GAREM2, GAS2L3, GAS7, GATA2, GATA3, GATM, GBP4, GDF6, GDI1, GDNF, GET4, GFM1, GGT1, GIMAP8, GJB6, GK, GK2, GLA, GLI3, GLIPR1L2, GLRB, GLTPD2, GMCL1, GNA12, GNAO1, GNL3L, GPATCH4, GPC1, GPC3, GPD1, GPKOW, GPR101, GPR108, GPR146, GPR17, GPR27, GPR37L1, GPR68, GPR75, GPRASP1, GPRASP2, GPRASP3, GPRC5A, GPX3, GPX5, GRB2, GRB7, GREB1, GRHL2, GRIA1, GRIA2, GRIA3, GRIK2, GRIN2B, GRIN3A, GRIPAP1, GRK5, GRM1, GRM2, GRM7, GSN, GSTO2, GSX2, GTF2H1, GTF3C1, GXYLT1, H2AC1, H2AC8, H2AJ, H2BC1, H3C4, HAL, HAND2, HAUS7, HCCS, HCFC1, HDAC1, HDAC11, HDAC8, HDGFL2, HDLBP, HDX, HECW1, HEY2, HGF, HGFAC, HIF3A, HLA-A, HLA-C, HLA-DPA1, HLA-DPB1, HLA-DQB1, HLA-G, HMCES, HMGA1, HMGA2, HMGB3, HMGCLL1, HMGN5, HMOX2, HNRNPH2, HOATZ, HOXA10, HOXA2, HOXA3, HOXA5, HOXA6, HOXA9, HOXB3, HOXB4, HOXB5, HOXB6, HOXB8, HOXC10, HOXC11, HOXC4, HOXD10, HOXD8, HPN, HPRT1, HPS4, HPS5, HPSE, HRH1, HS3ST1, HSD17B10, HSD3B7, HSF4, HSF5, HSPB8, HTATSF1, HTR1D, HTR2A, HUWE1, HYLS1, ICMT, IDH3G, IDS, IFFO1, IFITM1, IFNL4, IFT140, IGBP1, IGF2, IGFALS, IGSF1, IGSF11, IGSF23, IHO1, IKBKE, IKBKG, IKZF4, IL13RA1, IL15RA, IL1RAPL2, IL20, IL34, IL5RA, INPP5A, INS-IGF2, INTS6L, IQCE, IQSEC1, IRF5, IRF7, IRF8, IRS1, IRS4, IRX2, IRX3, ISLR2, ITGB2, ITM2A, ITPKB, ITPRIP, JADE2, JAKMIP3, KATNAL2, KCNAB2, KCNAB3, KCNC4, KCND1, KCND3, KCNE4, KCNIP1, KCNIP2, KCNK12, KCNK16, KCNK17, KCNMB1, KCNQ1, KCTD2, KDELR1, KDM6A, KIF19, KIF4A, KL, KLF14, KLF8, KLHDC7A, KLHL1, KLHL13, KLHL34, KLHL35, KNDC1, KPNA5, KRABD1, KRABD4, KREMEN1, KRTAP2-3, KRTAP24-1, KRTCAP3, LAGE3, LAIR1, LARGE2, LAS1L, LAYN, LCAT, LCLAT1, LCN1, LDAF1, LDLRAD4, LDOC1, LGTN, LHCGR, LHX8, LHX9, LIAT1, LIMCH1, LIMK1, LIMS2, LINGO3, LMF1, LMO3, LMX1A, LNX1, LOC728392, LONRF3, LOXL1, LOXL3, LPCAT2, LPL, LRAT, LRFN4, LRIT1, LRRC23, LRRC3B, LRRC47, LRRC52, LRRC8C, LRRFIP1, LRRTM2, LSM2, LSP1, LTB4R, LTB4R2, LTBP4, LTBR, LTC4S, LUZP4, LVRN, LXN, LY6G5B, LY6G6C, LY6K, LYPD5, LYRM2, LYSMD4, MAD1L1, MAEA, MAGEB2, MAGED1, MAGED2, MAGEE1, MAGEH1, MAGT1, MAML2, MAML3, MAMLD1, MAN1C1, MAN2B1, MAOA, MAP1LC3B2, MAP3K14, MAP3K15, MAP3K6, MAP7D2, MAP7D3, MARVELD2, MAS1L, MAST1, MBD6, MBNL2, MBNL3, MBP, MBTPS2, MCC, MCF2, MCF2L, MCF2L2, MCM7, MCPH1, MCTS1, MDGA2, MECP2, MED12, MEGF6, MEIS1, METRNL, METTL6, MGAT1, MGMT, MID1, MID1IP1, MID2, MISP, MKNK2, MKRN3, MLC1, MLN, MMP28, MOB2, MOBP, MORC1, MORC4, MORF4L2, MORN1, MOSPD1, MOSPD2, MPP1, MROH6, MRPL20, MRPL22, MRPL28, MRTFB, MS4A13, MSANTD1, MSANTD4, MSC, MSL3, MSN, MSX1, MTA3, MTCP1, MTF2, MTHFD1, MTHFS, MTM1, MTMR1, MTMR7, MTMR8, MTX1, MUC4, MUCL3, MXI1, MXRA8, MYADM, MYBL2, MYO1C, NAA10, NAA11, NAA38, NAAA, NADSYN1, NAGS, NALF2, NAP1L2, NBPF20, NBPF9, NCALD, NCOR2, NDE1, NDRG2, NDUFA1, NDUFB11, NDUFS6, NEFL, NEFM, NELFA, NELFB, NELFE, NFATC2, NFKBIA, NGEF, NHS, NHSL2, NHSL3, NINJ2, NIPAL4, NKAP, NKRF, NKX3-2, NLGN3, NMRAL1, NODAL, NOL4L, NOS1, NOSTRIN, NOTCH4, NOX5, NPAP1, NPPA, NPRL2, NPTN, NR0B1, NR2E1, NR2F2, NR2F6, NR4A2, NRBP1, NRG2, NRGN, NRK, NRN1, NRP2, NSDHL, NSMF, NSUN4, NUDT10, NUP210, NUP62CL, NXN, NXPE2, NXPH4, NXT2, ODC1, OGT, OLFML1, ONECUT1, OPCML, OPHN1, OR10C1, OR11A1, OR14J1, OR2B11, OR2H1, OR2L13, OSBPL1A, OTOP3, OTUD5, OTX1, PABIR2, PABIR3, PABPC4L, PACSIN1, PAK3, PAK6, PALMD, PAPSS2, PAQR5, PARVB, PARVG, PAX1, PAX3, PAX6, PAX8, PAX9, PBDC1, PBX1, PC, PCBP1, PCDH19, PCDHA1, PCDHB11, PCDHB6, PCDHB7, PCDHGA1, PCDHGA10, PCDHGA11, PCDHGA12, PCDHGA2, PCDHGA3, PCDHGA4, PCDHGA5, PCDHGA6, PCDHGA7, PCDHGA8, PCDHGA9, PCDHGB1, PCDHGB2, PCDHGB3, PCDHGB4, PCDHGB5, PCDHGB6, PCDHGB7, PCDHGC3, PCDHGC4, PCLAF, PCP2, PCSK1N, PCYT1B, PDE4DIP, PDGFRL, PDHA1, PDHA2, PDK3, PDXK, PDYN, PDZD11, PDZD4, PDZRN4, PEX14, PF4, PGK1, PGLYRP2, PGLYRP3, PGR, PGRMC1, PHF19, PHF23, PHF6, PHF8, PHKA1, PHKA2, PHYHIP, PICALM, PIGA, PIM2, PIN4, PIRT, PITX1, PITX2, PIWIL2, PKIB, PKP3, PLAAT1, PLAGL1, PLAU, PLB1, PLCXD2, PLD3, PLD5, PLEKHA6, PLEKHG4, PLK3, PLP2, PLVAP, PLXNB1, PM20D1, PMFBP1, PMPCA, PNMA8B, PNPO, PODN, POLA1, POLR2K, POMC, POMGNT1, PON1, PON3, POR, PORCN, POU3F4, PPARG, PPARGC1B, PPFIA3, PPL, PPP1R17, PPP1R18, PPP1R2C, PPP1R3F, PPP2CB, PPP2R2B, PPP2R2C, PPT2, PQBP1, PRAF2, PRDM13, PRDM16, PRDM2, PRDM6, PRDM8, PRDX4, PRICKLE3, PRKAG3, PRKCH, PROSER2, PRPF39, PRPS1, PRPS2, PRR23E, PRRG1, PRRG3, PRSS22, PRSS50, PSMB5, PSMD10, PSMD5, PSORS1C1, PSORS1C2, PTCH1, PTCHD1, PTGDR, PTGDR2, PTGER4, PTK6, PTP4A3, PTPRH, PTPRN2, PTTG1IP, PUSL1, PWWP2B, PXDNL, PYGM, PYGO1, PYY, R3HCC1L, RAB11FIP1, RAB19, RAB38, RAB39B, RAB41, RAD21L1, RAD51AP2, RADX, RAP1GAP, RAP2C, RAPGEF4, RARA, RASA3, RASGRP1, RASSF5, RASSF9, RBM10, RBM20, RBM24, RBM3, RBM41, RBMX, RBMX2, RBMXL2, RBP1, RCAN2, REC114, REC8, RENBP, REPS2, RER1, RESP18, RGMA, RGN, RGS4, RGS7BP, RHBDD1, RHOT2, RIMBP2, RIMS2, RIN2, RIOK3, RIOX2, RLIM, RNF113A, RNF128, RNF13, RNF187, RNF19A, RNF212, RNF32, RNF39, ROBO2, RP2, RPGR, RPH3AL, RPL10, RPL36A, RPL36A-HNRNPH2, RPL39, RPS6KA3, RPS6KA6, RPTOR, RRAGB, RRM2, RTKN, RTL5, RTL8A, RTL8B, RTL8C, RTP5, RUFY4, RUNX2, RUNX3, RXRA, S100A16, S100A4, S100A9, SACS, SALL1, SAMD11, SAT1, SATB2, SCML1, SCML2, SCML4, SCN1B, SCNN1A, SCUBE1, SDCCAG8, SDK1, SDR42E1, SEC14L5, SECTM1, SEL1L3, SELENOK, SEMA3B, SEMA3G, SEMA5A, SEMA5B, SEPTIN6, SEPTIN9, SERPINA4, SERPINA5, SERPINF1, SERTM1, SESN3, SETD1A, SETD1B, SF3B6, SFT2D2, SGK1, SGK2, SH3BGRL, SH3RF3, SHISA3, SHOX2, SHROOM3, SHROOM4, SIGIRR, SIM1, SIM2, SKAP2, SKIC2, SKP1, SLA, SLAIN1, SLC10A3, SLC12A4, SLC12A8, SLC15A4, SLC16A14, SLC16A2, SLC16A8, SLC17A5, SLC17A7, SLC1A5, SLC1A7, SLC22A11, SLC22A2, SLC22A4, SLC24A3, SLC25A14, SLC25A43, SLC25A48, SLC25A5, SLC25A53, SLC26A8, SLC29A1, SLC2A1, SLC2A14, SLC30A1, SLC34A2, SLC35A2, SLC36A3, SLC38A10, SLC39A13, SLC39A2, SLC3A2, SLC43A3, SLC45A1, SLC46A1, SLC49A3, SLC7A3, SLC9A6, SLC9A7, SLCO2B1, SLFN12, SLITRK2, SLITRK4, SLURP1, SMARCA1, SMOC1, SMOC2, SMS, SNAPC4, SNX12, SNX18, SOCS1, SORL1, SOWAHD, SOX3, SOX5, SOX7, SP100, SP5, SP9, SPACA5, SPART, SPATA32, SPATC1L, SPECC1L, SPEG, SPESP1, SPIN3, SPIN4, SPINK13, SPINK7, SPOCK2, SPON2, SPRED2, SPTBN1, SPTBN5, SQSTM1, SRPK3, SRPX, SRRM3, SRSF12, SRSF5, SSC4D, SSH1, SSR4, ST14, ST20-MTHFS, STAG2, STARD13, STARD8, STAT5A, STAU2, STEEP1, STING1, STK24, STK26, STON1-GTF2A1L, STRA6, STX16, STXBP5L, SUSD2, SUV39H1, SVIL, SWAP70, SYN1, SYNE1, SYNGR1, SYP, SYTL4, TAB3, TACC2, TACR3, TAF1, TAF4, TAF9B, TAMALIN, TAPBP, TBC1D1, TBC1D16, TBC1D25, TBC1D30, TBC1D8B, TBCD, TBL1X, TBX15, TBX2, TBX4, TBX5, TC2N, TCEAL1, TCEAL3, TCEAL8, TCERG1L, TCF21, TCF4, TCF7, TCFL5, TESPA1, TEX11, TEX12, TEX29, TEX55, TFAP2E, TFE3, TG, TGFB1I1, TGIF1, THAP11, THBD, THBS3, THNSL2, THOC2, THRB, THSD4, TIGD1, TIMM17B, TIMM8A, TJAP1, TJP3, TLE6, TM4SF1, TMEM108, TMEM119, TMEM132C, TMEM140, TMEM151B, TMEM164, TMEM181, TMEM185A, TMEM187, TMEM204, TMEM229B, TMEM233, TMEM255A, TMEM263, TMEM47, TMLHE, TMPRSS5, TMSB15A, TMSB15B, TNF, TNFAIP2, TNFSF4, TNNT3, TNXB, TOMM40L, TOX3, TP53AIP1, TP53I11, TP63, TP73, TPM2, TPRN, TRAF3IP2, TRAPPC2B, TRH, TRIM10, TRIM15, TRIM2, TRIM26, TRIM31, TRIM34, TRIM39, TRIM6-TRIM34, TRIM7, TRIM71, TRIP10, TRMT2B, TRPV3, TSC22D3, TSPAN6, TSPAN7, TSPYL2, TSR2, TSSC4, TSSK1B, TSSK2, TSTD1, TTLL10, TTYH2, TUBA3C, TUFT1, TWF2, TWIST1, TXK, TXNRD1, TYW3, UBALD1, UBE2A, UBL4A, UBQLN2, UBXN4, UCHL1, ULBP3, ULK2, UNC45A, UPB1, UPF3B, UPRT, USP38, USP51, USP6, UTP14A, UTRN, UTS2B, UTS2R, UXT, VARS1, VARS2, VAX2, VBP1, VCF2, VMA21, VMO1, VMP1, VOPP1, VPS13A, VSIG2, VTCN1, VWA3B, VWA5B1, VWA7, WDFY4, WDR13, WDR44, WDR45, WDR46, WDR86, WDR90, WIPF3, WNT10B, WNT5A, WSCD1, WT1, XAF1, XBP1, XIAP, XKRX, XRCC3, YIPF6, YWHAG, ZC3H12D, ZC4H2, ZCCHC12, ZDHHC15, ZDHHC7, ZDHHC9, ZEB1, ZFHX3, ZFP37, ZFP92, ZFPM1, ZFYVE28, ZIC1, ZIC3, ZMAT1, ZMYM3, ZMYND8, ZNF182, ZNF229, ZNF232, ZNF251, ZNF275, ZNF280C, ZNF385A, ZNF385D, ZNF41, ZNF449, ZNF547, ZNF577, ZNF606, ZNF623, ZNF667, ZNF674, ZNF709, ZNF711, ZNF75D, ZNF772, ZNF81, ZNF843, ZNF883, ZP3, ZRSR2, ZXDB
